Paper: PMC3495732
Gene lists read by software from the paper's tables and supplementary files (Rummagene). Names were converted to human gene symbols, whatever the organism studied; row order is not kept.

Column: 1475-2859-11-55.nxml--Unnamed_0
Caption: interfere protein aggregation is one of the approaches towards therapeutic treatment in amyloid disorders [30,3**1**]  Chemical structure of the small chemical compounds used in the present studyC1C2C3C4C5C6C7C8C9C10C11
Genes (8): C12orf57, C2, C3, C4A, C5, C6, C7, C9
